Paper: PMC10104878 (part 64 of 99)
Source: Rummagene, which extracts columns of genes from supplementary tables. Genes are given as human symbols even where the study used another organism, and not in the table's order.

Column: 41419_2023_5788_MOESM3_ESM.txt--Unnamed_369
Caption: on five independent GBM expression datasets for all the human TFs [33] (Supplementary Table **S2**)  Supplementary Table S2
Genes (333): LDAH SLC8B1 GPR21 GPSM3 UBXN7 DGKA PGAP6 MSLN TBC1D5 SPSB3 MACF1 SOBP CEP70 REEP4 PDHB CSTF1 TNP2 DESI1 RCOR3 NLGN2 MAP2K7 PCBD1 SP4 CLTB CCDC63 TIGD3 RTN1 SSMEM1 TARS2 TOM1L2 CAPN12 RIPK2 FATE1 MIB1 CYP17A1 UPK1B USHBP1 SIGLEC7 GNA15 TGM4 CD86 HHLA1 LCN2 SYMPK ALDH3A1 PMP2 PBOV1 CARD14 IQCF3 IRS4 ZNF300 TMEM43 ZKSCAN8 SUPT16H ADPRHL1 NAMPT SPON1 TECPR2 TSPO2 RFPL2 C1QA GPR143 NSUN3 GPD2 ARHGAP1 PEF1 SPRR1B NT5C DEGS2 PERM1 NCR3 PLA2G2E SLC17A4 GLIPR1L1 KRT3 TMEM106B GARRE1 ATP2B1 BTF3 MED24 MAGI1 APBB3 BCAT2 PLCG2 MESP2 ALPK1 MCRIP2 ADAMTS1 RUSF1 PAK4 SSNA1 SLC35D3 GPR52 TMBIM1 KMO ST6GALNAC6 PGLYRP1 UAP1 EIF3J GCNT4 ZSCAN5A ADGRA2 TMED7 RUNX1 CARHSP1 SPATA2 ZNF516 DHRS7 TREML2 DNAAF8 C21orf58 FAM47C GATC STX1B PKD2L1 CD58 KHDRBS2 STX10 FGFR4 EMILIN2 MGAT3 THAP10 ACAP2 DNMT3B NAA50 GPATCH3 OR14J1 C2orf68 ATP2B3 ZSWIM8 LCN1 GATAD2A GGCX ZNF526 RYR1 FUT2 ADH1A DIP2A LIMK1 UNC5B MOGAT2 SUPT6H AGER HSH2D ACVR1B CRTAC1 PLXDC2 CBR1 PDE1A MED16 CELA3B RAX JAGN1 CXCR5 LPA CACNA1C KIDINS220 CYLC2 MYCBP C18orf21 ATP2C2 ZNF462 GZMM HRG OGFOD2 PLEKHG3 APAF1 P3H2 SPATC1 DYRK2 PKN1 SLC11A2 EIF4A3 ZNF148 TDO2 SLC22A17 UBXN1 RPF2 CLDN6 PLXNB3 CELSR1 LILRA1 SSX1 PLXNB2 FBXW10B C20orf96 SCAF11 FBXW7 PRSS1 P2RY4 BRD2 ANKFN1 GALNT11 RPP25L PCDHA10 TGFBR3 GFRA4 PTGER2 ATP8B3 MAP2K5 ACOT11 SLC38A6 LMOD1 HEATR6 SACK1A BAZ1B EBP LGSN CDX4 RPS11 ITPR3 FKBP15 LBX1 OLFML1 ZFR BAGE SLC22A13 BBS1 CHTF18 ATP7B SSR1 PCDH15 TANK SLC39A3 RIMS2 SLC26A1 ABLIM1 GRM4 MGAT5 RNGTT LIM2 WDR55 PBRM1 HECTD3 ERGIC2 AFF4 PIKFYVE SNAP23 CEACAM21 LILRA2 AQP5 TGFA ZNF30 MXRA5 PTCH1 NACA ARHGAP32 C11orf16 NUF2 ASCL2 MUC16 NEFH FGF9 ZNF138 MAP2K4 C19orf25 ZMAT1 AVPR1A KIFC3 PLXND1 FGB SLC39A8 GK2 CIT TTBK2 H6PD DHX9 CFAP68 LIN54 NECAB3 NUDT12 KCNC3 STRN ANXA10 GAS2L2 CIB1 MIS12 WARS1 DCAF17 KDM2A HIC2 AK2 VDR DDX52 CBLC GABPB1 MTDH PSPH PPP2R5D RICTOR PXN ARHGAP28 RHNO1 CLDN15 KCTD16 TPSD1 MAP3K20 CHD7 PLAA CEL MTF2 LACTB CRYGA DR1 ZNF133 RENBP CADM3 NR2C1 BPIFA2 CUL3 MUSK KCNH1 NAALADL2 MECOM PDHA2 SAXO1 CRYGC SCG3 LRMDA HNRNPL TSLP CALCA INPP1 SRL PYY ZFR2 MTUS2 DBH PDE5A ABCB9 ATXN7L1 FBP2 GNS

Column: 41419_2023_5788_MOESM3_ESM.txt--Unnamed_370
Caption: on five independent GBM expression datasets for all the human TFs [33] (Supplementary Table **S2**)  Supplementary Table S2
Genes (321): KRT33B ECH1 ZNF235 LRP1 UCP1 STRIP2 NEU3 GPR108 ATP2B2 APOBEC2 LACRT ABCC8 CDK12 RECQL CITED2 PROSER1 C10orf67 DDX31 DNAJB14 DOK1 TNK1 ECHDC2 PPP6R2 ABCF3 SUMO1 AFF2 PIK3C3 TMEM94 MUC3A LYG2 CRCP NOX3 APC FUT3 PF4 TMEM108 PDPR NUFIP2 ZNF335 AP1M2 CRELD2 NRAP CCDC42 ZC3H12B CEACAM1 CYP8B1 BRD2 ZMYM6 ALG10 USP3 FPGT GLYAT MIB1 ADAMTSL2 HSPB3 TBC1D21 HEMGN MT1F LRIT1 NOTCH1 FAM91A1 AKAP7 SYNPO2L CHML ABCA7 SLC35F5 MISP JAG1 ACSM5 DNAH11 BRF1 TRADD RNH1 ZNF354C CAPN11 ZFAT DLG5 GNGT2 SCN2A SLC26A3 FERD3L MIS12 FZD9 HAAO CANT1 TCF4 EXTL1 PASD1 ADAM28 KLHL13 GRIP1 TRO FCAR C1QB PRRG2 KCNE1 UBL7 NOTUM DYNLRB2 RLBP1 DNASE1L3 OR10C1 TRIM31 NUP54 TIGD1 SELENOW TERF2IP HPX TNFRSF25 DEFB119 VSTM4 KLF12 ALDH3B2 NRP1 SLC16A1 LIM2 SACK1A MCM4 CNIH3 FBLN1 NFYB EDC3 OPRM1 PRLH BARHL1 PTPN7 ABTB1 KIAA1586 FAAH2 KCNAB2 EPOR GPR132 GPR3 CIB3 RHO CDCA7 BRCA1 CLCN1 TLR2 TEKT5 MKNK2 GUCA2B TMEM219 GPR135 ACTL6B MBD4 DHX38 VPS25 GRM8 SMARCAD1 SNX16 AVPR1A LRP2BP COQ5 S1PR2 POU1F1 KRTAP4-1 SEPHS1 IL1R2 C18orf21 LIPF MAP1LC3A ENC1 PCGF2 ALG3 ADCY1 AVPR2 TBXA2R HTR4 CDC42 EXOC3L2 ZNRF4 GNB1L ADAMTS2 HSPA1L MYH13 POLDIP3 ACADSB FGFR2 PYGO1 GAMT CACNB1 RIPK2 ZNF644 DUOXA2 NUP37 ZNF559 SNX5 ZNF503 MAFG CENPQ PIK3AP1 CNRIP1 PTP4A2 FOXP3 PSKH1 PDE4A WDR27 BCL2A1 VPS52 DTNBP1 NXPE4 SYNGR4 YME1L1 USP6NL NUDT10 RS1 CD164 KCNJ10 CHRNA4 TBC1D25 MAU2 OTOF FXYD6 ANKRD60 ZNF45 NEUROG3 SH2B1 KNTC1 FAXC B3GNT5 SHD PPP3CA PEX5L AWAT1 MOAP1 PRKDC DLGAP5 RAB40A MLN CSN3 RGR REC8 PIANP KLK13 TMEM35A CD63 P2RX1 MYOC MAD2L1 FOXO3 RPS16 TMEM170A UBE2O SPATA16 AGPAT1 SBK1 PAN2 SNCA NOX5 PNLIP GPR21 WBP4 SWAP70 ELOB PNMA2 ATL1 RMND5B NCR3 TBX18 FNDC11 FHIP1A ACAN C7orf25 CYTIP MMP14 PALLD SSX2IP RNF149 APBA1 ARHGDIG HDAC4 RPS6KB2 MROH8 CYP2C9 ARL6IP1 CAMSAP1 CDCA4 PFN1 MAT1A DRD2 MYH3 ZCCHC14 KCNC2 CYP4A11 RAB11B CBARP HHLA2 PHF5A WDR59 ANOS1 NUDCD2 TRIM10 LBX1 NAPA LRRC7 TMEM161A YWHAZ MEX3A ASB15 C19orf33 LDHA ANKLE2 ITGB2 ANKS3 SLC30A10 CLDN16 CEMIP2 ZC4H2 OLFML2B NSD2 SYNJ2BP FUBP1 DTX4 PDIA2 CACNA1I ID3 PHOSPHO1 DDR1 PDLIM7 GTPBP1

Column: 41419_2023_5788_MOESM3_ESM.txt--Unnamed_371
Caption: on five independent GBM expression datasets for all the human TFs [33] (Supplementary Table **S2**)  Supplementary Table S2
Genes (325): DUS1L PFKFB1 LYPD4 FAM114A1 CHD7 PRRG2 ATP2C1 UTP4 P2RX6 ZNF605 ARID4A FAM194C CTAG2 CAPNS1 WWP2 GNB5 PLOD1 HLA-DQB2 FBRS RNFT2 PTK2 CFAP58 AKAP13 SPPL2B SMARCA2 CD8B AHSG EXOSC9 NAA11 FBLN1 ADGRG3 MPLKIP AVPR1B STK11 LELP1 TAPT1 MYO5C SNRK MED12 GPIHBP1 MRPS27 RAVER2 CTSD KRT15 DDX49 TNFRSF10B TXNDC16 GLG1 LDB3 EIF2A SYT7 TRIM10 TMEM87A MMP10 ERCC4 MBD4 LEAP2 CAPN9 TAAR5 ATF6 FIBCD1 CDH15 ACRV1 CFL1 YBX1 PTPRCAP LTBP3 STAR FAM163A CASP8 ALG2 PARP2 TBCCD1 RNASE1 DPT DNAJB1 KRTAP4-6 HCRT SIM1 CIDEC METTL3 GATA1 NIF3L1 CBFA2T2 G6PC2 ATP6V1H LDHAL6A TCF20 ALDH1L2 TSPAN9 ABCC2 TSPO2 PAX4 SLC28A3 KLK5 GSTCD CBARP PDE2A MYBPC3 POLR1B PSMA4 SPRN MROH8 NAA15 WNT10B PON1 DNALI1 NEUROD6 GRIP1 COL27A1 DDOST YIPF4 DOCK6 FASTKD3 BTG1 BTBD17 GLMP SQOR GSG1 MICAL1 URB2 GMPPA GPR32 GPHN ZNF607 DGKZ C22orf23 ZNF319 DLX5 CASP5 EXTL1 HAP1 CYP2B6 DOT1L PABPC1L PADI4 OR3A3 RLF SYT9 JOSD2 MVP C2CD5 CLRN1 CRX ZNF576 TLN2 AVPR2 GRID2 CLIP3 FUOM RPS19 WBP11 SLC30A2 GJC2 ATP6V0E1 ZNF764 CCDC77 KCND3 SUCO FOXP3 AIFM2 OTUD5 HS3ST6 SFTPB PHEX ADCY9 SLC45A2 PNPLA2 B4GALNT2 ADCY10 SLC24A3 ZNF248 ZNF513 HNRNPH3 MYO10 RBM4 MYL2 C1R CEACAM21 TMEM144 CARD14 B3GALNT1 SOX3 NFAT5 SBF1 UBE3B RRP8 PRSS22 ABT1 ATP8B3 ARHGEF4 C11orf24 CHRNA2 MBL2 OCA2 CD84 SNAPC5 SLC5A7 ZNF592 HRH2 TAF6 KLHL9 RAP1GAP RFPL3 POMC SCGB2A1 RAP1GDS1 INPP4B CYP4F8 LGALS2 NOXA1 TBXT DNA2 KIR2DL4 NOS1 STARD7 GPR35 CEP43 ELMO3 SPSB1 HERPUD1 RPL37A USP2 PHAX TBPL1 OPRK1 JPH3 JAK1 THOC2 TRAM2 COA8 DSC3 HEG1 BPIFB2 RPL8 RNF7 ZSCAN26 UTP14C RECQL5 PCBP3 EDRF1 RREB1 EDN3 ETNPPL CRHR1 TRPM1 C15orf62 KCNJ5 NOCT IL23R FBXW10B CEP78 EAF2 LIPF SATB1 POGLUT2 BANF1 FES RGS16 SUMF1 ASIP GNAT3 SIRAL2 CTSG AMOTL2 GPR50 ITPK1 HTT DEFB121 HRC OVOL1 BCAM TSKS CDK5RAP3 FABP6 G6PC1 SLC28A2 LGR5 SLC49A3 NTHL1 MAPK8IP2 ANKRD2 TINCR ZNF436 TAGLN2 VSIR SPMIP5 C5orf15 RAB3D PPAN KCNE4 GALNT2 C5AR2 HGSNAT ODF4 ZNF823 KALRN RGS12 PPIA RHOBTB2 TPSD1 SUFU TNFRSF1B MUC5AC HIC2 ZNF551 FCER2 PIEZO1 CPZ GPR161 OMG DIS3L2 MAPK8IP3 TSNAXIP1 CD53 FGF6 HMCN2 FOXN4 MAGEB2 RHAG SLC22A16 TBKBP1 NOC3L VWA5B2 TRAF3IP3

Column: 41419_2023_5788_MOESM3_ESM.txt--Unnamed_372
Caption: on five independent GBM expression datasets for all the human TFs [33] (Supplementary Table **S2**)  Supplementary Table S2
Genes (329): SLC7A10 TTC36 ANKS4B MYRF SOX2 SPX GAMT RNF167 SERPINB10 TGM1 KCNA4 GBE1 HS6ST1 BSG EXOC7 DYNC1LI1 GRAP2 DHRS7 LY6G6C CHD1 ARPP19 TIMM50 FAM181B CTCFL GSPT1 ATL3 THRA CYP3A43 GID4 SMN1 SPRN MISP PTCD2 HTR3A FBXL20 WDR46 WNT11 DAB1 AP5M1 PCDHGC5 SCARB1 ALS2 GRK2 PANK1 SLC30A2 SOX18 RPL10 CFHR4 WDR1 CACNA1C TNNI2 MBD4 RNF135 SNPH PM20D1 NFATC1 KANK1 MED24 ARMC9 FTCD PPP1R12B MYBPC3 PSG7 VAMP1 PIGA ZNF670 RBL2 MLNR KLF3 DHX57 SEBOX GADD45A MROH9 P2RY2 NCOR2 CHST1 XPO4 DERL2 SUN5 CELF5 NPFF IER3 SIX3 TRPC1 VPS45 OXT SEC14L3 GNRH2 OXCT1 IQGAP1 SHANK1 SMTNL1 SREBF1 ATF5 CLTCL1 GSDMB ZNF787 RMND5A PRTN3 POU1F1 ELK1 GJB5 TASOR2 ACSL6 F13A1 ELAVL3 TBC1D8 ZNF471 NOL3 CARMIL2 ADCY1 SH2D2A ZSCAN32 TTPA CDKL2 RECQL5 GREM2 ZNF563 PPP3CB NAMPT GTPBP1 LYPLA2 KRT7 ZFPL1 CDH16 ALDOB TOX CGGBP1 PSMA1 MOGAT3 MTAP DSCC1 MPZ EPHX1 PYROXD1 TIMCC DPP6 MMP26 CDYL2 RPS2 VCF1 ZNF397 MC2R PPIP5K1 ZPR1 EFNA5 OCRL CLDN19 UBE2D3 APOL4 TP53INP2 C5AR2 TAF6L ILF3 MAN2C1 OGFR NEUROD4 MATN1 GFI1B PPP1R16A HNRNPA1 RFC3 MYL11 MEIS2 APOBEC3G SLC28A3 AHI1 NR1I2 TNK2 CLN3 DSTYK ZKSCAN2 PKIA RPS6KB2 BLVRB CCDC7 CDK13 GCHFR DNAH3 GABRB2 OPRM1 OPLAH BCL2L10 CALML3 SH3PXD2B KRT25 TSPYL2 CNN2 UPB1 LMNTD2 HOXC5 CPNE6 ARHGAP29 ZBTB20 MASP2 TOB2 TBXA2R ALX4 TMEM126A MELK HOXA3 SLC25A22 KRT12 LRRC75A UNC79 THEMIS2 MAGEL2 CAPN5 UBE2H KCNN1 UPP1 OSM PLIN4 CCDC62 GTSF1L WNT6 FAM174B DUSP9 RHO WDR48 NUP205 PTCH2 CLDN9 PGC WDR17 IQCF6 CORO1B KCNH1 FGFR4 NIFK C21orf58 SEC31A CCDC85B SPPL2B HELB SERTAD3 EXO5 PATZ1 PHOSPHO1 NOTCH1 PYY MICAL3 ARR3 SLC35D1 TRIM44 FERMT3 CUL7 CD160 COMP BAZ2B ACOX1 RCE1 TAOK2 CMTM6 CCN5 RAD21 PDE4A SPARCL1 DMAC2L OSBPL3 FN3K CD1B BCAP31 KLRF1 CD96 CBFA2T3 RAD21L1 TMPO FOLR3 EPM2AIP1 SLC5A8 VPS37A GRIPAP1 ARHGEF9 BBX KCNQ4 PRPF19 PID1 CCDC63 SERPINB4 MFAP1 PRSS8 RGS8 NEUROD6 RARG PRLH DLG2 YPEL5 SNX32 MYADML2 BRME1 GPR63 EVL CCS MBD3L1 TERF2 ZNF557 U2AF2 ZNF333 PERM1 MIB1 NVL SFTPC ZNF700 ABCA12 ELANE GIPC1 TRPM6 TSSK2 TMEM39B VMA21 GNAQ NCAPG VMP1 STARD8 TMEM255A HRG MAPK10 CEACAM3 DIAPH1 TMX1 FAM110D FZR1 CCL20 SELENOP CASR MAN1B1 PKP3 FGB

Column: 41419_2023_5788_MOESM3_ESM.txt--Unnamed_373
Caption: on five independent GBM expression datasets for all the human TFs [33] (Supplementary Table **S2**)  Supplementary Table S2
Genes (325): GUCA1A FAM181A EXOC6 USP13 SAMD10 LSM2 SIM2 FGF5 GCKR ART1 HLA-DQB1 TTLL10 SVOP UPF3A CD1C SEPHS1 IL22 DDX55 KCNH4 CELA3B PLD1 RHOC HAVCR2 TCEAL9 COA5 MVK CELF5 FGF23 PARD6A MUL1 NSMF SLC10A3 C2CD4C H3C11 SMC1A TULP2 AVPR2 MAP2K7 IPPK GMPR CD14 PTPN2 NKAIN1 TCP11L1 DLL3 SLC2A4 KIF1C YBX2 PROX1 ARHGEF10L PHB1 MYO15A TREX2 GRIP1 BFSP2 TNK2 KIR2DL4 CNTNAP4 CAPRIN1 SPPL2C PRDM11 GPX2 LRRC3 KLRC3 RAP1GAP SERTAD1 CCDC116 CLCA2 BPTF EXOC3L4 CNOT3 GPR101 NCLN KMT2A TMEM64 NUBPL RHOD PHOX2B NTF3 CCDC197 PSPN OGT RUNDC3A KCNA5 MGAT5 CDC20 CST2 QDPR WDR4 GNG12 SNRK CXCR6 DRC9 SRCAP CCL21 ANXA5 WDR1 ZNF341 DSPP ACACB TBC1D10B MRPL45 AKAP1 CACNA1F KDELR2 UBALD1 PIK3R2 TSPYL4 KLHDC4 TJP3 SNX6 FAM89B LRPPRC OBI1 KCNN1 ASF1A TMCO1 TSSK2 ITGAD UCP1 FBLN7 DUSP11 TIAL1 PRPF31 ZFAND1 CD22 ARTN ZFP37 NIP7 TSPAN7 BAZ1A FOXN3 TEX261 PIGB HCN3 MASTL BEX1 STAM2 PLAT ABCG4 RAB2A ERCC3 JAGN1 CD1B MARCKS TTN CRX JRK TNFRSF18 NLGN2 CACNA1H MAPKAPK5 GNA11 PIGL GNAQ ADGRG2 POU3F1 CD1E HBQ1 RPN1 CAPNS1 HHLA2 RREB1 SYNE4 TIMELESS TPP1 VMO1 NPEPL1 GRN KEAP1 IBSP CCDC57 RXRB SZRD1 MYO6 ACOXL PAPPA2 MAP3K9 SH3GL3 GSTZ1 NHERF4 OPRM1 MLST8 HS2ST1 ITGA11 WWTR1 SLC30A3 PDE6A MAPK11 ERBB4 CEACAM4 FXR1 ERGIC3 NUTM1 SRP19 MYORG KHK CSF1 FAIM2 LRRC4 PEA15 WFDC10A CAP1 POMC VWA5B2 WSCD1 C10orf62 TYROBP ENPP2 FBXL18 ADRA1D PHAF1 RABGGTB TACR1 PTAFR C1orf210 GCNT1 C9orf85 BRD2 KCNK5 SLC5A2 KLHL20 DEFB119 PDE6D STH SLC17A3 CDH22 SERPINA9 SMCR8 MTNAP1 HDHD2 TECTA PTBP1 GTSF1L SFPQ HVCN1 KLK10 TMEM92 CGGBP1 RSPRY1 ADGRE2 FBLN1 SLC22A16 SLC16A8 TRA2B CD6 IGBP1 RPL5 LHPP LAD1 SIVA1 RBM3 COL27A1 PHF20 PYGO1 NPM2 PAX8 PRX MCM8 RLN3 PDZD4 YPEL5 HGFAC ACTR6 FBXO38 SMIM7 PPCDC CLCN1 MAGEA10 GP9 ABCC5 TTK KCTD17 DUSP5 DLX6 TNFRSF25 SGK1 ANKRD13C DENND4B COPS9 DMAP1 NCAPG ITPRID1 ACOX1 MMP27 TNP2 RAB33B HTR4 RAB40C DDX31 VAMP5 DYRK1A MBD4 XKR8 C22orf31 GPR25 NECTIN1 MZF1 UPK3A OXT ZAN MAGED1 SERPINF2 USP12 CSF3 CALY MFN1 GLDC CEP57 SIGLEC9 CCDC17 CUL9 C2CD2L KLHL25 CERS6 GGH YBEY BTG4 CYP27A1 CAMK1 SLC12A6 LPAR3 CCDC63 ZNF439 SAXO4

Column: 41419_2023_5788_MOESM3_ESM.txt--Unnamed_374
Caption: on five independent GBM expression datasets for all the human TFs [33] (Supplementary Table **S2**)  Supplementary Table S2
Genes (329): SLC45A1 SUCO ADGRF1 ATOSB DND1 PIAS1 MAPK8 AZIN1 LRRC8A PPP2R5B GCM1 ABCC11 OCA2 PIK3CA RBPMS TAF5 EXOC3L2 SOX13 PDRG1 ARFGEF2 PAX1 MLLT3 FAM186B DRC4 THY1 BSND TMEM190 CCNJ MYO19 CACNA2D3 HNRNPU CSNK1A1 IL17A TM7SF2 ADGRB1 HLA-E SUMO1 OTUD7B MAP3K10 FAM3A RASL10B ORC4 GPA33 P2RX2 PLAUR EBPL SLC6A13 HSD17B2 TBC1D21 IFITM1 KIAA1586 ATP6V1G3 EEF1AKMT2 RBMXL2 NOTCH2 TASOR2 SPATA16 FANCG NPPB SMURF2 ZSWIM9 GRM1 FAM222A TPSG1 TEX264 MSMB CIT FFAR3 ZNF25 FZD1 SH2B2 PIGR KRT72 CXCR5 DCN FBXO38 DRC7 ZNF426 ZCCHC4 NHP2 TRIM9 CD1A KRTAP5-8 IKZF1 NKX3-2 NONO CLDN14 FUT7 CCDC97 FNDC7 TBC1D22B VWA3B TEX261 PJA1 GLT1D1 KCNJ12 QNG1 TNFRSF10B RHBDD2 SCRN3 NECTIN1 CEBPE CD79B NTN1 MAGEB3 CYP3A43 GPATCH4 GGH BTLA TPRG1 SIGLEC10 ROM1 GFRA4 MOAP1 LMF2 SH3BP1 USP11 MTMR8 ZNF559 ASCL1 TSPAN3 LARGE1 SLC6A4 MAP2K2 PSPN MAPRE1 KIF14 PRPF18 HTR5A GJD2 RTN4RL1 ADCYAP1R1 VCL AQP9 EGFL7 RNPEP KRT24 ARSJ FCHSD2 ZBED4 KANK2 AFF2 NUTM1 SGSM3 YBX2 CTSG LZIC SBF2 MYO1A FCER2 TNFSF11 ATP8A2 NKX3-1 NKAIN1 RIMS1 GALNT17 DOK2 AURKA PCSK6 RACK1 TRA2B NOTUM SAMD4B SLC30A6 DAPK3 SCD UBXN4 ZNF200 USP38 CHRNB3 P2RY12 CLDN18 ZFPM1 HAO2 SEMA6C SLC39A8 SCIN SLC43A3 MEPCE MSH4 TRPV3 KIRREL1 MAPT ASPRV1 TCAP ALPL SPATS2 CAMSAP2 TGM4 PTPN22 GARIN4 ZRANB1 B4GALT4 PRR7 SLC13A3 SH2D3C PAN2 GABRB2 FBP2 SORBS3 POU4F3 PDE11A BACE2 ARFIP2 UCP1 KCNQ4 FGF8 IL17RB GUCA2B ADRA1A DEFB121 SIK2 MEIOB ACCS RAC2 RPS14 ZNRF3 AKAP1 ITPK1 PARD6B WDR86 OR5I1 NRG1 LRCH4 APOC3 CAV2 TYMP KANK3 ZNHIT3 CCDC185 FAM50A TTC3 COL27A1 ZSCAN20 RPL22 CRH NAP1L1 PSORS1C1 PRKD1 EVI5 RIPPLY2 ESRP2 EID1 MIP NFYA PPM1D NCAM1 GATA2 PTCRA KCNB1 UEVLD DCPS CCDC126 STXBP3 TAS1R1 ATP6V1B2 TTC32 GRB7 C10orf67 TONSL TSHZ1 SMARCA5 CAPN9 MMP3 GABRR2 RELCH MTMR1 STAM2 COL14A1 PLEKHA6 ACD LPP FASTK CABP4 BTBD6 MS4A1 CACNG6 CCNB1 GJA8 PSD4 DIAPH1 GPN3 PKHD1 NF2 TRIP11 LDB3 SP1 AMPD3 TRPV4 DEFB129 RTN3 CD300LB ELF3 ATF6 ACKR5 CCN4 DESI2 KANSL3 GPR68 DAG1 IFNB1 ZC3H7B CHRD PMEL EIF1AX ZNF516 RABL3 ALOX12 TIMELESS CWC22 ANXA2 RBMS1 ATP10B RAP1GAP TFPI2 HUWE1 ASNSD1 FMNL1 TRPM6 ANP32E MINDY2 CD5L HDX PREB EDDM3A ZNF207 GLI2 IFNGR2 OSBPL9

Column: 41419_2023_5788_MOESM3_ESM.txt--Unnamed_375
Caption: on five independent GBM expression datasets for all the human TFs [33] (Supplementary Table **S2**)  Supplementary Table S2
Genes (324): LZTS1 GPR12 SRSF7 CHD7 P4HA2 SLC7A4 ENHO TPP1 SNAP91 ZMYM3 ATP6V1C2 DEPDC7 HFE PKLR NCOR2 FBRS HSP90AB1 CENPU LPAR3 RBSN B4GALNT2 APLP2 PNLIP FAM178B TCTN3 TGFB1 UBE2N GRM7 TMEM151B NPR1 HIPK4 NF1 EPB41L5 GNG13 SLC7A7 ZNF444 PAX9 PRKCB KCNH4 ETV2 SFTPD SH3BP1 PCDHB16 FKBP4 CDK19 ZNF589 CHIA PNPLA2 DSC3 PCMT1 TMEM92 HAAO EGFL6 MYOZ3 UGT2A1 MYBPH FAM194C FAM135B PRKCD SMARCA4 TRIM39 ZMYM5 ATP5F1D PCIF1 SLC6A14 AGFG1 SF3B4 LY9 PITX1 CNNM2 WASF1 BMP8A KLK14 WDR12 TAX1BP3 MRC2 CRTAC1 ZNF418 ELF5 VANGL1 BCAS4 SPATA6 CARD19 SIAH2 ST3GAL3 ST8SIA3 TLL2 LRIG1 PGLYRP1 OFD1 PLPP3 MYCL ASCL1 AWAT1 TMEM47 NSG2 TINCR BICDL1 EPPIN ALPG DIMT1 GRIN2C PAEP ANP32E PLOD1 EMC1 PLRG1 PHC2 AZI2 RHAG ESD ZZEF1 LILRA1 SLC13A3 DDX31 ZSWIM3 TCEAL9 FLNB BMP3 SLC17A2 NLGN3 PLEKHF2 BARHL1 TFAP2A GIPR CASP1 KRTAP1-5 RBP7 WFDC12 NKAPL FUT3 FGF21 DUOXA1 TCF15 OR10H1 IGFBP2 CHD2 ARHGAP26 CALHM1 TMEM147 RBM15 WFDC5 CNMD ZBTB5 ARHGEF1 MAP2K4 GTSF1L CACNB1 IFITM3 PRDM12 GGT5 TCP11L1 FAM163A HS3ST5 RXRB PVR SPTY2D1 GNRHR H2AP DENR ZNF506 ADRB1 IKBKB NUP214 USP37 PGBD1 ADGRF1 MDGA1 NRP1 CD163 SFTPC PALB2 GSC2 HSDL2 ANO9 POU3F1 SERPINI1 GRIN2B WDR59 HTR1B MAPK12 NEU3 VPS39 SMC2 DEFB119 CHD6 SLC34A1 CEACAM3 SPPL2B HLA-F RBBP8NL SNCG ZAP70 HYCC1 RNF24 CDH2 MEX3A PITPNM2 CXXC1 TCL1A EFCAB7 RPN1 PCF11 SLC30A9 SCAMP5 C1QC SLC5A5 LTA ERCC2 ANGPT4 RNF149 PCDH8 CAPN7 SACK1F PLSCR3 TLNRD1 DENND4C HCN3 MPP3 ZNF177 MMP10 ADAM7 SYDE1 CEP250 RGL3 CACNG5 TMEM135 TBP CASZ1 POLDIP2 XBP1 PROM1 VAMP4 CLDN18 MLX ANPEP RNF123 FGF18 DDC GEMIN4 AMMECR1 URB2 NRGN KCNJ12 GABRP ARTN KLF1 RRAS SLC5A2 EVPL EPS15 KRT36 FGF22 TNFRSF10B ADD3 GARIN6 AJAP1 KCNK5 SHH LIN7C LTK ISM2 RAP2A LILRA5 PTH AGXT2 DPP10 DMAC2 DMWD GPC2 ERRFI1 IGF2BP1 FSCN2 PADI1 SPINK4 CA1 CCDC85A ERAP1 RNF43 ZKSCAN7 TEX55 DMXL2 MYH2 UPK3A FAM120C TNFAIP8 TAGLN2 SLC22A16 VWCE CEACAM7 MGAT3 RPL27 TOMM22 PYY SPRR4 NTSR2 OR1A2 SMCHD1 KCNG4 GUCY2C SETD4 PPM1D AGTPBP1 MUC1 BUB1 KCNJ9 SMC6 HNF4A PDSS1 DEXI PPIL6 NDST2 QTMAN UPK2 NONO EMILIN3 MKI67 GP5 TTC3 BEX4 SPSB2 SCGB3A1 SF3A2 CHSY1

Column: 41419_2023_5788_MOESM3_ESM.txt--Unnamed_376
Caption: on five independent GBM expression datasets for all the human TFs [33] (Supplementary Table **S2**)  Supplementary Table S2
Genes (314): MAPKBP1 OAZ3 DNAJC1 SRP19 KCNS2 KRTAP17-1 SNX4 TNS1 NFKB2 FOXE1 MTO1 ZFHX2 C20orf141 CALU BRMS1 GLP2R MYO5C EMP3 UMOD VASH2 LRRC3 UBE2E2 SNX21 DDX6 BTRC PATZ1 METTL9 TRAPPC12 PBX1 TRA HEATR9 CYP1A2 LMTK2 ATP7A GFER NUP155 PARP6 FSTL3 FUT5 CBR3 OXA1L SLC9A9 PINK1 BRF1 SPOCD1 RNASE1 KEL SYCE3 PI4KA KCNH5 ZNF599 SERPINB13 GAST CCNA2 RAB35 PRG2 PPP1R2C SKP2 CRYGD OR2H1 DYNC1I1 DOP1A TSSK2 PCYT1B MRPL19 PTH1R UGT8 ZEB1 DPY30 SLC17A3 RARA TTBK2 CTNS YLPM1 TJAP1 BCL2L1 PCDHB1 EXOSC4 ZNF614 SFTPB KLF15 ZNF329 GSC2 SH2B1 ASB1 MTA2 DYNC1LI2 ING5 PLOD3 SPEF1 SPRN PTMS NXPE1 HTR3A SLC1A5 SEC61A1 KCNJ10 ELL2 MACROH2A2 SLC12A9 KRT23 DNASE1 RNF135 SYT7 RNASET2 LEF1 PTCH1 SLC10A2 CDC14A YBX3 USP2 AMELY SMARCC2 PCIF1 SLC4A1 LDHAL6B TACR1 KHDC4 GSTA1 LONP1 AP2A2 PRKD2 BUB3 RSRC2 IL10RB IMPDH2 ENTREP3 PRC1 FZD5 TSSK3 HNRNPL TTC22 CLIP2 UBA6 ELOA2 MFSD1 SLC22A14 ARRDC1 SIX1 TRPM8 SARDH GTPBP1 UQCR11 TRAF1 SMAD6 PLA2G5 USP47 VBP1 PDE2A HERC2 SLC16A9 TNNI3 SCNN1A SIM1 CAMSAP3 TNRC6A CYP26A1 ZBED5 MYH14 GRM8 CEACAM3 GTPBP3 GORASP2 RIOX2 HRK HIC1 LAMC1 GPR15 YBX2 SCN3A XPNPEP1 SUV39H2 SH3GL2 FUT7 ZNF623 ZNF439 RUFY1 DHRS3 SAT1 SLC8A3 MYH13 ADAMTSL5 NINJ1 MS4A2 PTGIR BCL7A MORC4 PRPF40A RNF187 PARP9 KCNQ4 CDH15 USP3 DNM2 CETN3 FHOD1 TAGLN2 CCT8L2 SCN3B HCN2 VGLL1 NPHS2 MYCN EXOC7 FAS SYT9 TACR3 SUPT7L EPHA1 NPR3 PPP4R3B S100A4 DUOXA2 TRO PKIA SLC22A7 ANKRA2 SPATS2 PLP2 SRSF1 LHX5 CHP2 IL3RA PRAME ZNF524 EML4 TSPAN3 EXO5 TBKBP1 PRPF38A HUWE1 DLL3 ALOXE3 MBD3L1 CD5L METTL18 PIN1 CAND1 MACF1 CLK2 GUCY2F ROR2 SLC25A33 TMC4 RIOK2 GRM2 TMED2 EPB41L4A DDC CAPZA1 S100PBP NCR1 MCCC2 H2AP SERPINB8 C1orf105 DNAH17 CFHR4 MSRB1 GMPPA MYH4 IQSEC3 RNPS1 ITGB6 TLE3 CEACAM19 TPRG1 EXOC3L2 MSI1 SSH2 FGF18 PRKACG TM4SF5 SLC15A2 PKP1 KCTD4 AKAP4 ADPRH BMP2 NF2 KAT2B FGF8 NRBP1 VGLL4 ARHGAP18 NBEA CNTN3 SAMD3 CARD14 BCDIN3D PLLP MYL4 PNMA3 CNGA1 CD6 SLC6A5 USP15 TRIM2 MRPL30 SCP2D1 LAMC3 TRIP11 KLK12 NFATC3 HNRNPLL FMNL1 PPP1R37 OR2J2 ADGRF3 NCOR2 PARD3 EYA3 MAT1A APPBP2

Column: 41419_2023_5788_MOESM3_ESM.txt--Unnamed_377
Caption: on five independent GBM expression datasets for all the human TFs [33] (Supplementary Table **S2**)  Supplementary Table S2
Genes (315): ITGB5 MB B3GNT4 HEATR1 ITGA4 RBBP7 SLC1A4 BNIP1 MYT1 SFSWAP CD40LG ZFYVE9 AIPL1 CYP2A6 FZD3 LIF CD86 RORC SLC5A2 C3orf18 OXER1 NADK CDX1 DQX1 TLN1 S100A6 STX12 DCUN1D1 FBXO21 CBARP FZD8 FAXDC2 RAB6B GZMB CAPZA2 RNF20 ZDHHC24 CEP250 TFF2 SERTAD1 GAS2L2 PTPN22 RPS6KA1 RAB25 NCR2 TRIM23 AHSG RSRC2 RNF126 BID RAB3D GIPR KCNH4 TXNDC17 CALCA TM4SF5 ZNF670 CRP SLC12A6 NMRK2 DDX3X LRRN2 CRLF1 AK2 GP2 BACE1 ZFR2 ARFIP1 TTF2 REX1BD MSR1 ZNF502 MYH6 SRPK1 RBM15 CFP CACNA1H ZNF235 FAM178B ATF1 PRR14L PTCD3 CADM2 FAM13B GRP ADGRG3 GSTA3 SNIP1 MAPK8IP3 CCNB1 MORC4 SMPDL3B ZNF10 KCNC4 SLC9A3 FAM3A CSNK1D RBM12B CREBZF ADM TRPV1 PKP2 SET LTK NMUR1 TMPRSS6 TEX261 NAGLU SF3B3 KLK11 VANGL2 DNAJB8 LTB4R EEF1AKMT2 REEP2 CCKAR MPP2 UBALD1 PRRT1 NCOR2 SMCP PRKCE ZNF423 CAPN9 AMHR2 EIF4G3 SORBS1 ITPKA LPAR3 PIP RHAG MEX3D RELN SMARCA2 DISC1 AGR2 H1-7 COPS7B KCNB2 SOX4 ENAH GCNT4 DEFB129 ZNF614 GDF15 RASL11B PLCXD2 SUMF1 TEAD4 SLC45A2 KIAA1755 SFTPC ATP8B3 CAMSAP1 SYT17 COL5A3 EDDM3A PLEC PRDM11 C2CD4C TMPRSS2 EIF3E NRG1 NUF2 ARMC8 EXOC6 USP22 KCNK1 MIER2 ETNK1 GPX2 PTPRN2 PLSCR1 SEMA3F HPCA LRP10 CD1B ADGRB2 SLC12A3 KLK5 SRPK3 SNRNP27 NCR1 PSMD3 SLC5A8 ZAP70 SIM2 TERF2 PLD1 DBP KSR1 MC3R CCDC198 ZNF747 MAPRE3 PHOX2B TDG MAP3K7 TRIM7 MYL10 ADCY10 CHD3 PLEKHA8 NTN3 GPRC5A MYL9 BEX1 PIK3CB KISS1 TADA1 LAPTM4B TMEM35A SLIT3 ARL17A CCDC42 ZMYM5 ZBTB39 ABI2 UTP4 CELA3B CDK13 CEP76 TMEM94 PROP1 RAI1 DRC1 BCL6 LIM2 ATP6V1E1 KLHL22 CNOT3 NCAN CYSTM1 UXT CYP2D6 P3H2 GPR171 THAP9 USP2 VAT1L MAT2A CAPNS1 MPPED2 CAPN12 HNRNPA3 PROM2 ZFAND2A MAPKAP1 PTGIR NUP160 HMGXB3 MYO1A GPR21 DMBT1 HTR4 ELANE NUP98 LRRC8E NAPG APEX1 KRIT1 ABTB2 FLOT1 PLCH1 POM121L2 EPB42 UPB1 ZNF184 CLPB GRM4 PAPSS2 CSF3 IQGAP2 TENT4B CALR SPPL2A VRK1 RTL8A SURF4 RFPL3 GNAS REG3G DLG1 PPOX UPK1A HCN2 SYT12 SCP2 FERMT3 HVCN1 SHKBP1 SLC17A7 ZBTB24 ALOX5 NFE2L2 HSPA14 SH3GL1 SLC16A3 C2 TRIM3 MAST1 RBP2 TRAM2 OVOL2 KLC2 PIGR DUS1L SLC19A2 GFM1 PTPRCAP RRAS DDX59 PRKCD CASK CDC34

Column: 41419_2023_5788_MOESM3_ESM.txt--Unnamed_378
Caption: on five independent GBM expression datasets for all the human TFs [33] (Supplementary Table **S2**)  Supplementary Table S2
Genes (314): LRTM1 PLD3 SDC3 PGLYRP1 TCF3 SHCBP1L RNF5 FXYD3 PTPN1 PIK3R4 PDE4C RRAS ZNF407 CRHR2 GOT1 RCE1 PGLYRP4 XPNPEP2 DCAF6 MIA2 VAMP8 SERPINE2 SMR3B SOCS4 TMED2 TUT1 KDELR2 KRT7 GPR55 MLH3 SRCAP NSUN7 THEMIS2 UTP14A PRPSAP2 MEGF10 TTC36 TRIM68 KLK13 RBM25 PGF SLC34A3 SPAST GRIP1 PRKCZ KIF1C CTBS ADCY1 ST8SIA3 GRTP1 FXR2 LAMTOR1 BCL2L12 BCL11A SOX21 RFLNA RBP4 INO80 DYRK1A HS1BP3 SLC27A2 TPSD1 CASP4 KCNB2 ATP2B3 SAG ZPR1 DOCK6 MEAK7 CAPZA2 POLH DISP3 CLCF1 EVI2B HCK FCGRT PFDN4 SLC22A8 RTRAF PPP1R9A RASA3 LRRC4C H3C11 GSTA1 UAP1L1 NR2C1 LAMC1 PROM2 GJA3 CERS5 FCF1 PRG3 SHANK2 FOXA2 WNT6 KCNMA1 GTF2A1 HTR5A RBM3 RNMT GK STX2 SH3PXD2A GOLGA8A PDK2 PLXDC2 SCN2B CDH22 TNIP2 ADAMTS12 FABP1 CUL7 TFB2M ANGPTL3 ROS1 SNTA1 SPN BUD13 CPN1 GKAP1 SPOP DCLRE1B MEF2B STIL CCDC88A DEFB121 RAVER1 RAB11A CDC20B PGBDF COL1A1 VDR CSPG5 NPM2 SYNJ2 CALCA CLU CAPZB CALCOCO2 LETMD1 ZNF548 YTHDC1 EVI5 ARPC1A CHD4 CEP57 INTS6 ENTPD1 EXOC3L4 HNF4A ADRA1D TMEM59L ARTN MAST3 TMPRSS11D UCKL1 NLRP7 SPACA4 CYP3A4 ZNF747 PDGFA DPYSL3 ZBED4 KLK1 HNRNPH1 KCNJ4 LILRA5 GJB5 EDA2R MCM4 EPHA1 DEFA4 RIN3 NAB1 BCCIP ZNF460 HSPA4 RHD LYZL4 OSBPL3 BASP1 TXNRD2 APAF1 RHOF GPR135 PKLR RNF186 HNF1A CLIP2 PTTG2 BBC3 CXXC1 CFTR SCAF4 GCSAM HMGN3 SDR39U1 NANOS3 USP22 PLIN5 SYNGR1 FUT6 MTMR8 SPRR2G CD1C IL7R ZSCAN20 COL11A2 RASSF5 TEX55 NFKBIE NPAT HES4 POU4F2 FTL CCDC106 DERL2 RAI1 EMX1 SPC24 TCF4 UBA1 SLC17A1 FBXL19 PVRIG MMP19 GPR50 ARR3 SNRPD1 SMCO4 SIM2 RHO PLA2G2D KIF2A STH NARS2 TEDC2 PPIF ZFP1 BRI3 TUT7 GUCA1B ATP2B2 P2RX1 ACCS MDFIC TBC1D31 PRLH STBD1 GCNT4 MYADML2 SBF1 SLX9 SF3A3 TPSG1 IDUA PRPF38A GIP TPPP3 SPACA3 CLDN10 SIX3 TMEM176B ORMDL3 MTERF1 GHRL AK9 MMP11 MDGA1 MADD SMPD3 CCKAR ASAH2B TRMT2A S100A10 LYPLA1 RAB38 TMEM92 HPCAL4 MYH11 ZNF175 ZNF771 SHISA5 MOSPD3 NIN NDST3 PTPA CD248 BCAN SMU1 STK17B CRH UNC50 TIA1 PRKCG RTN4R L3MBTL1 ZNF430 SLC5A4 GGA2 LHX4 GPR156 DCTPP1 ERRFI1 TBC1D30 FCAR RHOG TOP3B TRIM48 PLPPR2 DERA TP73 PI15 ADGRE3

Column: 41419_2023_5788_MOESM3_ESM.txt--Unnamed_379
Caption: on five independent GBM expression datasets for all the human TFs [33] (Supplementary Table **S2**)  Supplementary Table S2
Genes (319): CIDEC DEFA5 GTPBP1 DYNC2I2 TBC1D5 TP73 TREM1 PRP4K STK40 DIRAS3 XCR1 CHRDL2 ACOXL LY6G6C RC3H2 MED1 TMEM131 OR51B4 SON LPXN FMR1 SOD3 ANKRD31 PLD1 GDAP1L1 CLDN9 ILRUN CPLANE2 CNPPD1 CPNE7 RUSF1 METTL8 MASP2 PNLIP CD70 PTCRA VENTX EDC3 EPN3 GPIHBP1 FGF18 EIF2B2 DTNB SERPINB6 KLK5 SYCE1 SPACA1 TOP3A THEM6 TFAP2A MATK KRTAP7-1 SLC30A4 KIFC3 PTPRA PRKAG3 UNC45B SLC22A8 PELP1 ARHGDIA SH3BGRL3 NEU1 SFTPB ACSS1 LRRC4 TRAPPC13 CGGBP1 LRRC43 MAD2L1BP KANK3 MOB1A HSPB9 TOB2 UTF1 ZNF670 SYT4 SNX11 KIF3A GBA3 ARK2C POU5F1B RBMY1E TULP4 SH2B1 SPTB MTRES1 DYRK1A CEACAM7 FSHB COL5A2 SNRNP70 ZNF599 RAB5A SCAPER NENF CD5 SLC4A2 REX1BD RGL4 DLX5 PRDM12 GLRA2 RGS12 DPP6 NUDT10 C18orf21 RUNX2 P2RX6 LPCAT4 RBM7 SERPING1 PSME4 SAMD4B ELF2 TAS2R7 LRRC20 TBC1D2B RAPGEF4 FBXW10B MEP1A LAIR1 LDLRAD4 SYT12 CBLN1 ZNF649 CD47 IL26 ADH6 BZW1 MMRN2 LOXL3 BCL2L15 GAL3ST4 BCL7A DOCK7 CSTF1 KDM5B MRPS10 PICK1 FAT2 SNIP1 GUSB DIXDC1 PNN SPTBN2 PRM2 DEFB1 KRTCAP3 LMX1B ACE NEK11 AMZ1 CCDC82 CNN2 RHO OSMR MYL10 GABRQ NUP37 KCNB2 PHYKPL PML AHSP FAAH2 MAPK8IP3 TNS4 DLEC1 NCR3 BAIAP2L2 NOTCH3 SEC22B HMGN4 GTF2A1 ZFP3 ZNF684 AAAS HMGXB3 SCUBE1 SPTBN4 NCR1 S100A13 KLHL1 RBM11 S100A11 SLC5A2 IER5L ERRFI1 ZIC3 IL5RA TSN RBM8A KIF7 PTBP1 PRG3 ADAMTS10 ZNF682 GPR173 FRAS1 FBXW4 MUC15 RDH12 CACNG5 TMEM11 KDM2A WFDC2 NCKIPSD COX6B2 NF2 CHAD OGFR SOX10 SPAG9 PLA2G2E LRP1 SOCS7 POMGNT1 LTA TGOLN2 ZFTRAF1 PPP1CA IL36RN WAS ERICH6 ZFHX4 RAB17 KCNE1 BMP8B DPM3 ZSCAN26 NDUFA10 PPM1B KIF5A ITIH6 ALPL ANKRD53 PIGR DNAH2 XIRP1 RNFT2 PGM2 S100A12 KRT9 GRM5 GZMH PCDH12 COBLL1 EHD4 TMED3 BCL11A PAK5 UBE4A CASP2 KRT4 PRKDC COL2A1 PIAS1 AHCYL1 FATE1 RANBP3 MUC2 RAI14 CLCN7 NIPAL2 KLHL36 KLK13 MAGEE1 EHD2 SLC8A2 NTN1 TCAP GPR87 RCN1 FBXO41 SLC10A2 ANKRD50 RIMKLB CACFD1 ZNRF4 CSNK1E ADCK1 POLH LY6D WDR74 SPIRE2 OSTM1 GPR18 COMT GP1BB ZNF354A MYO15B SYDE1 FUBP3 MED21 HTRA1 CCL11 GNAO1 HJV H4C7 PGAP1 PDLIM1 TEPSIN CD79A MAPK10 PIK3C2G FPGS BLK UNC5CL EPB42 TOM1 SLURP1 APOBEC2 GP5 G6PC1 PHLPP1 DLL4 LGALS9 CASR CD84 H2AX

Column: 41419_2023_5788_MOESM3_ESM.txt--Unnamed_380
Caption: on five independent GBM expression datasets for all the human TFs [33] (Supplementary Table **S2**)  Supplementary Table S2
Genes (314): SMAP1 VSX1 CDHR5 MYO9B NUTM1 SUPT6H PRMT8 IP6K1 MED13 SH3BP1 COPS2 SLC7A4 RGN F12 PDE3B KCNIP1 DYNC1LI1 MEI1 ST7 JADE3 LDHAL6B PAX8 PCDHGC4 SYT12 RRN3 GLG1 RO60 SCN1B AGR2 PROP1 GCNA TPCN1 NRDE2 CEP44 ELAVL2 MUC3B AKAP8L DNAI7 ACVRL1 NECTIN1 P2RY2 BTG1 AARSD1 KNG1 TCF3 PVR PGLYRP1 DCLRE1C KRT17 PELI2 TMEM108 KREMEN2 TRAPPC1 FUT3 DAXX ZAN SPATS1 RGS22 SIRT5 CAMSAP2 FAM168A CGNL1 ALPL C19orf12 SLC61A1 GEMIN7 ZNF627 SYTL3 ZNF558 ADAD1 FAM3A SCGB2A1 ZNF366 COL8A1 BARX1 PLIN4 ATP1A3 CGGBP1 DEFA6 ZMYM1 AMBN ADGRG3 ZMIZ1 STX6 ARID1A SSH3 LY6K TRPV2 SPSB1 ING4 SPAG11B ZNF320 BOK VWA7 HMX1 GRIN1 ARHGEF39 GUCA1B TEKTL1 FAM3D CRAMP1 CORT HTR3B SKIC3 CCL7 MYH13 UTS2 SIT1 GBF1 DOK4 RTP3 KCNQ2 B4GALNT3 KRT13 ZBTB33 CD53 TFE3 SNRNP70 COX10 SMR3B RLBP1 SLC5A4 PSMD6 CYP27A1 MYCT1 FAM181A COBLL1 PANK1 TCF20 TTC12 GTF3C3 OR51B2 PNLDC1 ITPRIP CPNE6 HAS1 COPS7B C17orf75 COL28A1 FAM114A2 LRRC45 KRTAP8-1 TMEM115 GFOD1 ATP6V1H ZDHHC24 WFDC9 EPS8L3 BOD1 GRM6 SUN3 ICA1 ANK1 TGOLN2 TBX18 MED30 DNER AAR2 B3GNT4 GPLD1 OSGEPL1 ATP2A2 DIO3 PNPLA2 PQBP1 POLR3A NEU2 SPATA12 IL36A NOL4 CCDC27 RNF31 NEU3 ORAI2 C22orf39 PSG3 GNB2 MED17 SS18L2 ITGB1 DLAT SPP2 SMCHD1 CYP2A13 TRIM10 KRTAP4-2 FNDC11 LY9 PATZ1 SLC22A7 HABP2 MAP2K5 TAAR5 TAS2R16 HCN3 SEC23A SLC27A6 TRIB3 DMAC2L MYO15B ADAM11 PADI4 GOSR1 KCTD4 SLC39A7 PKDREJ CPA5 DOK6 LY6D REG3A CHIA PLAC1 POU3F2 GDF15 MAP2K1 HABP4 CACNA1E CASP6 ABCB11 TRIP11 SPIB LAMA5 FBXL18 CACNG4 WDR7 IGHMBP2 A2M B4GALT1 GPR25 TRIM62 MLANA PLOD1 PDE9A MGARP SIM2 IL17C BPGM PTPRJ ALG2 PLG TCF12 SH3GL2 ARHGDIB RAB6A AMPD2 MCPH1 RFC4 LRTM1 CREBBP MAP4K5 ST3GAL2 PRPH2 DRD5 RHOF STAR KNCN ZNF277 CFB MTUS2 C16orf86 FAM114A1 H2AP RNF123 IPO4 NFYB VPREB3 ADRA1D PLIN3 ZNF267 C10orf95 FHIP2A CCDC178 FRS3 DNAJC10 SLC6A6 LRTM2 ZNF22 SRSF1 H2AC15 CASP1 CDA AMHR2 UPB1 TLX3 URB1 COG2 PNLIP LAMTOR3 SOX4 RAB3D MBOAT7 SOAT1 LY6G6C FDX1 ADGRF1 RAB7A EIF3B DYSF GIGYF1 PI4K2A ZNF671 SRP72 KIAA0513 EIF3H NECAP1 SLC22A6 ACP4 TTLL10 CCDC60 TMCC2 PAX1 CCT5 SIGLEC10 RMND5B

Column: 41419_2023_5788_MOESM3_ESM.txt--Unnamed_381
Caption: on five independent GBM expression datasets for all the human TFs [33] (Supplementary Table **S2**)  Supplementary Table S2
Genes (324): CTTNBP2 PMEPA1 LDAH NCOR2 IVNS1ABP F12 DLGAP2 PRRG2 CAPN9 NECTIN1 PTPA PARD3 HNF4G LYZL4 RPL14 TMPRSS5 PTGER3 CCL5 ADRA1A INSL3 MORC2 C8A HAND2 ZNF665 KPNA6 TDP1 TRAK1 SPRR1A NAV3 MAP4K5 SLC22A14 DOHH CARMIL2 KDM6B PLA2G2D HAAO CDK18 BBS9 BGN SCN11A PLEKHG3 ADRB3 EMILIN3 NKAIN1 BPIFA2 HCCS GPX5 OR10C1 KHDC3L VCL ANP32E LIN54 POLL FAM170B ZBTB7A RSF1 ST3GAL2 NCR2 PRPS2 SLC6A5 DCAF11 MUSK KIAA1549 CYP2C9 DISP3 STX12 TBXAS1 PTPN22 PLP2 NCR1 MUC5AC KRTAP17-1 SPRR2B AXL ZFAND6 STK40 MGAT3 GLMP ARID5A DNTT GP2 MGAT1 TJP3 TMEM252 PRSS55 CCNB3 SCN4A SYCP1 PKP1 SLC5A5 PTPN21 AHSP WIZ TMEM229B CCNE1 TAOK2 C5AR2 TIA1 TMEM184A TMEM263 BMP3 PHF12 PRKCG GNPTAB ORMDL1 CYP2E1 LURAP1 MCL1 AURKA MTMR9 CPOX STXBP2 VNN2 SLC22A7 RPL4 TNFAIP1 MRPL3 MYL9 CPA4 CNRIP1 IFT52 CGREF1 SLC35F5 B4GALT2 SORBS3 FGF4 PTGDR2 PGLYRP4 CCDC61 NEUROD4 CNGB3 ZCCHC14 CALML3 KLF3 ANO9 FUT5 FERMT3 CHIT1 PPP2R1A SIPA1 MLLT1 GRPR PRODH2 GNL3L HSPA13 AHNAK GARIN4 PRODH AVP UPK1B GRN SERP2 CACNA1I RTEL1 LY9 CLXN TANC1 PAPPA2 SLC16A10 GLB1 ALPP LEPR SSX3 CST2 TLCD3A FNBP1L GLRA1 DR1 MTX2 LNPK PDP1 BRINP2 PARP9 EDAR PCDHGA11 GZMB GGPS1 ANKAR STKLD1 ENTPD4 YLPM1 MRPL38 HCRTR1 FEM1B PBX1 RIPK2 KRT13 CD86 ACTL7B USP49 GDAP1L1 SMPD3 ZDHHC24 NHLH1 SPN FXYD5 TFR2 EPS15L1 IQCK SULT2A1 BSN STX10 DDIT4L MEIOB TSHZ1 HAND1 ORC5 RAPGEF3 NEU3 FZD7 PLCH2 KHDC4 TNP2 STXBP1 COL4A1 RAX AKAP5 FZR1 PAQR8 RUSF1 DHDH CANT1 PPM1G ZNF555 CD5L ZNF771 LRCH2 UAP1L1 GOT2 KRT32 TRAM2 ARFGEF2 GABRA4 AKR7A2 MYO19 NCAPH2 ERN2 NAT16 PCP4L1 SLC29A1 PEX5L WSB2 NLK ADAMTS2 KRT20 ZNF248 NOTCH1 NUTM1 DKC1 TACR2 DCDC2B CHPF2 ISM2 PRDX6 CLEC16A MROH7 PNMA3 PLPPR2 CD6 P2RY6 PSRC1 C22orf31 TTYH2 RAP2C P2RX6 KCTD12 WNT11 NECAP2 CHRNE MISP HEATR9 PLXNB2 MRPL4 CDK2AP1 TAF1L CXCR3 FIP1L1 EIF3L MPIG6B IGFLR1 SIT1 CRNKL1 SLC7A1 WT1 PGLS ZNF71 HLCS PRSS33 NEMP1 KCNH3 ZFPM1 HAP1 NEUROG1 NRIP2 LGI1 CASP8 MAGEB1 ZBTB3 ZNF442 PHC2 SCAF8 PRKAB1 TGS1 FAM174B TCL1A SPINK4 RBM8A KLF15 RBM39 PAGE1 GRK6 FXYD6 BCL2L14 FAM8A1 NHERF2 SPRED2 TYK2 ADAMTS9 GPRASP1 SAT1 PJA1 ANTXR1 OVOL2 FAM114A2
